Gene lists read by software from the paper's tables and supplementary files (Rummagene). Names were converted to human gene symbols, whatever the organism studied; row order is not kept.

Genes (20): HEYL, MKX, MEOX2, TWIST2, TBX18, BNC2, TSHZ3, FOXC2, NFATC4, AEBP1, PRRX1, OSR2, GLIS2, FOXS1, FOXL1, HIC1, PRRX2, ZNF469, OSR1, TWIST1
Column: OncolRes-33-54366-s001.pdf-1-Unnamed_0

Paper: PMC12035655
